Paper: PMC6089173
Gene lists read by software from the paper's tables and supplementary files (Rummagene). Names were converted to human gene symbols, whatever the organism studied; row order is not kept.

Column: CAM4-7-3848-s002.docx-3-Supplemental_Table_4_The_candidate_SNPs_with_with_LRT_5_and_potential_functions_for_replication_study_7
Caption: Guangdong and Guangxi provinces in South China from January 2004 to July 2008 (Table **S12**)  Click here for additional data file
Genes (29): HLA-B, HLA-C, HLA-A, MICB, HLA-DPA1, AGPAT1, HLA-G, LST1, LY6G6D, ZBTB12, LY6G6F, HLA-DQA1, HLA-DRA, BTNL2, CDSN, TUBB, TCF19, HLA-DQB1, C6orf15, TAP2, TNXB, PSORS1C1, NCR3, HLA-DPB1, LTA, HLA-DRB5, HLA-DQA2, NFKBIL1, HLA-DRB1

Column: CAM4-7-3848-s002.docx-4-Supplemental_Table_5_The_candidate_SNPs_with_with_Fisher_s_exact_test_p-value_0_001_and_potential_functions_for_replication_study_7
Caption: Guangdong and Guangxi provinces in South China from January 2004 to July 2008 (Table **S12**)  Click here for additional data file
Genes (36): OR10C1, OR2H1, PSORS1C1, TRIM26, HLA-DQA1, HLA-DPB1, HLA-DOB, SKIC2, HLA-C, HLA-DQA2, OR2J3, TRIM31, HLA-A, CYP21A2, RNF39, HLA-F, HLA-DRB1, BRD2, MDC1, ABHD16A, HLA-DPA1, BTNL2, HLA-DQB1, HLA-DRB5, HLA-B, MUC21, PRRC2A, NOTCH4, VARS2, VPS52, VWA7, CCHCR1, OR11A1, SFTA2, ZFP57, TAP2

Column: CAM4-7-3848-s002.docx-5-Supplemental_Table_6_Association_evidence_for_9_SNPs_in_the_stage1_replication_of_Cantonese_population_6
Caption: Guangdong and Guangxi provinces in South China from January 2004 to July 2008 (Table **S12**)  Click here for additional data file
Genes (9): PSORS1C1, HLA-G, BTNL2, C6orf15, TRIM26, HLA-DQB1, NOTCH4, VARS2, HLA-DQA1

Column: CAM4-7-3848-s002.docx-7-Supplemental_Table_8_Differenttially_expressed_genes_between_low-Trim26-NPC_and_high-Trim26-NPC_samples_7
Caption: Guangdong and Guangxi provinces in South China from January 2004 to July 2008 (Table **S12**)  Click here for additional data file
Genes (392): ADPRS, PRRG1, EBI3, PISD, ARFGEF2, SCGB2A1, SLC28A3, NOL6, ANAPC16, C19orf25, FGFBP1, PNKP, TCN2, ARHGEF5, CAV1, TMBIM1, AFDN, ZMYND12, MAPK13, IRF1, GALNT5, DPH1, VSTM2L, IL1R2, MBD6, FAM89B, APOA5, ARF5, HEXIM2, NOS2, PLK2, ZNF764, IL4I1, IFIT1, RAB37, TLR5, ECHDC2, MAGEC3, FAM50B, RHBDF2, LAMP3, PLXDC1, GAK, SYCP2, MED29, IFI35, RNF135, EVI5L, KXD1, EYA2, B9D2, FOXE1, CCDC87, ARHGAP25, STAT1, RFXANK, GUCD1, FBXO9, HLA-DQA2, SGF29, CCM2L, SLC6A5, TESK1, ST14, GTPBP6, TNIP2, IRAK3, TTC5, LMAN2, CIITA, STX11, LAG3, ABCG5, MYL5, ATP1B2, SAMHD1, ACOX3, IFRD1, GCSH, C11orf58, ARSJ, ADAMTS1, MYO1G, RPS6KB2, HES6, PAH, DZIP1L, CLCA2, HCAR3, AKNA, CD300A, BMX, PRKD2, CCDC102A, CDC42EP2, CHST12, IGF2BP1, ZNF513, BATF3, SFRP1, GNGT2, ADIRF, NTRK2, IL32, NAA60, MCRIP1, BTBD3, KITLG, TLR2, CAPN3, CYB561A3, C1QB, LGALS9, DSE, MSRB1, SERTAD3, CREB3, ZNF335, CD38, PARP10, KCNA2, KCNC2, POF1B, PSMB10, PPFIA4, COL8A1, INTS15, GZMB, MCOLN1, SLC37A1, SLC61A1, ADAT3, DPY19L2, DNAL4, BCR, CSTA, TICAM1, ABCF3, UBD, MS4A7, SLCO3A1, OAS1, C1QA, TAPBPL, FEM1A, STAP1, GSDMC, PRRG2, ADAMDEC1, MSRB2, CX3CL1, SEC22A, GPSM3, ERCC4, FLOT2, WFDC1, ZDHHC24, IL10RA, SDR39U1, GLTP, TRIM14, PBX1, LILRB4, INPP1, MSL3, IRF6, SUGCT, CLEC7A, FBXO30, AFP, TRIM21, RTP4, PRKCA, ANO9, BLNK, GJA4, LAMB3, ZBTB45, SLC43A1, ELOA2, PPAT, FAM76B, CFP, CYP4B1, SMARCA2, HLA-DMA, CCDC97, DHX58, RNF31, SMOC1, UBA7, ARHGAP26, UBLCP1, NTS, GPR84, HLA-DMB, CCL23, PNLIP, GFPT1, SLC39A3, MMP12, PLD1, TAF10, CCL21, HAVCR2, NKG7, DEF6, NMU, TRABD, PYGO1, TNFRSF1B, SPHK2, KCNQ3, ETV7, ERVH48-1, HYI, SESN3, SLC25A28, STK40, TRIM26, FCGR3A, TMPRSS15, THAP8, ME1, DLX5, NCF2, LCN2, DPP3, LAGE3, CASS4, CYB5R2, SIRT2, SP110, LSS, SPAG8, COQ4, GBF1, STK11, CD40, PSMB8, GPR87, SLX1B, COL17A1, HPS6, ZC3H3, PSTPIP1, TMEM176A, TTL, PHKG2, MYH14, AXDND1, CNRIP1, HIBADH, OTX2, ATP5MC2, PPP1R11, SLITRK3, KCTD9, P2RY6, CYTH4, SH3GL3, ZNF672, BIN3, GZMK, CST7, CHMP1A, CLDN16, TOX3, JUP, AMBP, SERPIND1, PMEL, RAPGEF1, ZC3H10, DUSP21, PTX3, SPINDOC, GJD4, BAGE, STS, APBA3, HELZ2, PLSCR2, ISG15, LENEP, MAN2B1, CASP14, NDST2, HPS1, DNAJC12, RNMT, GPD1L, GMIP, KLF9, IRF3, CHRNA6, ERCC1, KLHL31, CXCL9, HLA-DOB, PLEKHO2, LRIG1, IMP3, RIPK3, SMC5, HOXA3, NLRC5, PLVAP, TBCC, HDAC1, RPL35, HOPX, TNF, RSAD2, SDC2, TRADD, ACVRL1, FCER1G, MARCKS, CCNQ, COCH, NAP1L3, TUBE1, RLN1, PLP1, FCGR1A, TULP1, SH3RF2, NEFM, HIPK3, ING4, DNAJB2, HLA-DOA, VSIG4, TRIM11, TNIP1, HS3ST1, C11orf16, PEAK1, SLC2A5, FGF13, COXFA4L3, F8A1, TREX1, SLC49A3, ALX4, TIPE2, DNAJB12, HERC6, MGMT, NFKBIE, LILRB2, LATS1, CSK, BCL2L14, GIMAP5, ABHD8, SETD7, GJB5, NFKBID, SLC9D1, IRF7, CPXCR1, FBXO6, AOC3, TRIM35, ASPH, UBTD1, ZNF837, LILRB5, NFKB2, SPTLC3, PCSK1, ARHGAP9, CCM2, TRIM8, TCFL5, PRF1, APOBR, NUDT18, SLA2, CCL4, LAIR2, TMEM100, TLE3, TBC1D9B, ARID5A, GP5, SPINK1, CHTF8, LUZP2, OXNAD1

Column: CAM4-7-3848-s002.docx-11-Supplemental_Table_14_Primers_used_for_RT-PCR
Caption: Guangdong and Guangxi provinces in South China from January 2004 to July 2008 (Table **S12**)  Click here for additional data file
Genes (5): NFKB2, IRF7, STAT1, TRIM26, CD38
